Paper: PMC11697372
Gene lists read by software from the paper's tables and supplementary files (Rummagene). Names were converted to human gene symbols, whatever the organism studied; row order is not kept.

Column: SC-016-D4SC05128A-s001.pdf-3-K_Labels
Genes (7): KRT5 KRT9 KRT1 KRT3 KRT10 KRT7 KRT4
